Paper: PMC12130809 (part 1 of 2)
Gene lists read by software from the paper's tables and supplementary files (Rummagene). Names were converted to human gene symbols, whatever the organism studied; row order is not kept.

Column: cd-24-1532_supplementary_tables_1-24_suppst1.xlsx-Table_S13-Supplementary_Table_13_Oncogene_list
Genes (970): MST1R, PSIP1, CIP2A, GNAQ, MERTK, ARHGEF12, KDR, SERTAD1, CDKN2A, WNT5A, SDHC, CABIN1, SDHD, CRTC1, CDK8, NOTCH2, CALR, SPI1, IL2, PA2G4, ARID2, PTK7, GLO1, GMNN, PIM2, TNS4, XPO1, FGR, DDX10, STIL, LHFPL6, ALDH2, MAX, KAT6B, GOPC, MAFA, FBXO11, ERBB4, URI1, RAB18, WWTR1, INTS7, GREM1, PER1, S100A7, LYL1, SH2B3, NT5C2, CYP24A1, SLC12A5, SGK1, RHOA, CCDC6, CEBPA, SRSF1, ARID3A, ELAVL1, CREB1, BIRC2, COL1A1, GNAI2, LMO2, TP63, ARID1A, RPN1, CDON, ATM, KDM5B, SMARCE1, CHEK2, CTNNB1, RAB8A, FASN, FYN, EVI5, FOXQ1, CDC5L, FLI1, MTCP1, VAV3, MAP2K1, SS18L1, CCNL1, NOTCH1, PRDM16, PTTG2, CCND3, PIK3CA, BMP7, PADI2, FGF4, GATA1, KDM5A, MFNG, CDC25A, SYK, CASP8, TRIM8, AR, JAK1, ECHS1, CD79A, XPC, POU2AF1, TBC1D7, NFKB2, SEPTIN6, TCL1A, CEP43, NET1, PALB2, CTSZ, MAS1, S100A4, LDHB, HERPUD1, GNA12, PLXNB1, NUMA1, ETV6, PPP1R13L, PTK2B, GAB2, DNMT3A, OTX2, PDGFB, MYCN, PLAC8, RBM3, RERE, SPARC, RAD51B, ACTN4, MUTYH, IL7R, RRAS2, PAX7, AXIN1, PPM1D, CRLF2, BCL2A1, RPL5, EIF5A2, BCOR, TRIM28, CBFA2T3, IGF2, ECT2, MDM2, LIN28A, RPL10, CXCR4, TNFRSF17, DAXX, BRF2, AGFG1, KDM6A, FOXO1, EXT1, ATP2B3, ETV4, EIF4A2, YWHAQ, FCGR2B, SNAI1, LMO1, EN2, TFRC, BCL9L, MEIS1, PAK1, EZR, PTP4A1, UBR5, BIRC3, S100A8, SATB1, GPHN, TPM3, MACC1, KSR2, SACK1D, JUNB, FOSL1, PCSK7, GFI1B, SLC34A2, FZD2, UHRF1, CCNE1, CENPW, PIM1, BARD1, RPL22, HRAS, INTS3, P2RY8, ALDH1A1, PAX2, MMS22L, ERBB3, PRDM6, CDK4, CDH11, LASP1, LMO3, CRK, YY1, ZIC2, TRIM27, FOS, SETBP1, PRDM14, SNX29, STMN1, PPP2R1A, GLI1, CD79B, ELN, SLC3A2, ERCC4, JUP, FOXA1, E2F1, THRAP3, ELK4, LHX1, ELL, ARNT, TSHR, MED12, TBC1D1, MLH1, FNDC3B, CUX1, DUX4, CCND2, NR4A3, GMPS, PBRM1, PLAGL2, VIM, DIS3, NSD1, CSF1, INTS8, NEDD4, NRAS, TRIO, VAV1, PSMD10, PRKCI, CREB3L1, GOLGA5, MLLT6, CUL7, PDGFRA, CCNB1, ENTREP3, CREB3L2, MEF2C, TP53, RET, BRD4, CHIC1, WAPL, AKIRIN2, AKT2, HOXC11, LSM1, JAK3, UCHL1, PAX5, CRYAB, CXCL3, WNT3, NFE2L2, AHI1, MCL1, HAS1, SETD2, SETDB1, TCF12, PRDM10, BCL3, ETV5, USP6, TCP1, TBC1D15, RB1, FLT3, LCP1, ENTPD5, VTI1A, IGF1R, NME1, ATRX, WAS, TPR, CHIC2, OMD, KDM2A, DICER1, TWIST1, PITX2, PTMA, MYH9, H3C2, BLK, ARAF, CD274, STK11, TFCP2, BAIAP2L1, PTP4A3, FNBP1, CSF3R, SRSF6, CTTN, FGF3, MSH6, MAP3K8, LAMTOR5, PAFAH1B2, TSPAN1, NCOA3, RGR, SSX4, KLF4, GLI3, SOCS1, CBX8, RING1, CSF1R, MEN1, ASPSCR1, KLF2, MAGEA11, NTRK1, ERCC2, PTCH2, CIC, NTRK3, COPS5, CNOT3, ROCK1, ELK1, HSPB1, AFF1, EP300, POT1, MTDH, BMI1, TAL2, ERCC3, MMP12, PIWIL1, LIN28B, MYH11, EPHA2, CHN1, SLC45A3, KMT2C, RUMY1, RALGDS, GPC3, TPD52, FEZF1, GLI2, TEC, UBE3C, FOXG1, TRIB1, AKAP13, LMO4, WNT10B, SREBF1, PRCC, NCOA1, CSNK2A2, SART3, RBMY1A1, PHF6, HOXD9, ETS1, IL21R, SOX2, GNAS, ETV3, FOXL2, PIM3, GSK3A, TRAF7, CDKN1A, NEDD9, BRCA1, HHEX, AQP1, PCLAF, SUFU, EVI2A, KDM5C, ELK3, TFG, RINT1, GATA3, PLAG1, FGF5, YES1, ASCL1, VAV2, PRAME, PMS1, H3-3B, EIF3I, CANT1, ELF4, KLK2, NOTCH4, TRRAP, PRKAR1A, GRK3, CD74, PTPRC, FANCA, DCD, PRDM9, GFI1, SMO, ZBTB7A, PTCH1, MYCL, EZH2, NFIB, ATF1, CDX2, SBDS, SSX2, PRDM13, TOP1, HSPA5, FH, CACNA1D, LMX1B, CAD, SRGAP3, TRIP11, SRSF3, RNF43, PTTG1, KAT6A, RAF1, ERG, GATA2, HMGN5, TCF3, JAZF1, PATZ1, HDGFL2, HOXC13, ADAM9, CCNB1IP1, CFLAR, DNM2, MBD1, MRTFA, WNT2, YWHAG, HNRNPA1, SMARCB1, TLX1, SKIL, MCTS1, TRIP6, ROS1, INTS1, CARD11, CAMK1D, USP22, DDHD2, TMPRSS2, PIR, BCKDHB, U2AF1, CHL1, ZMYM2, OLR1, FGF10, SOX4, MAPRE1, FIP1L1, BCL2, MSI1, USP4, PRMT5, KTN1, YY1AP1, FDPS, IFNG, NSD3, IDH1, BCL2L1, CAPG, PARM1, CDC25C, AHCYL1, TBC1D3C, GNA13, MLLT10, WT1, CREBBP, REL, JAK2, WIF1, NAAA, NCOA4, RBM14, HOXA11, PDGFA, CTBP2, MOS, BRIP1, RAB22A, NCOA2, HOXA13, ERGIC1, ETV1, MCF2, MIEN1, YWHAZ, SF3B1, KIT, YAP1, SET, PTP4A2, PAX8, TKTL1, HSPA4, JUN, SIRT6, COX6C, CDC73, TRIM33, CBLB, AGAP2, SALL4, PAK5, NIN, FHL2, MNAT1, TAF15, EBF1, RMI2, MACROD1, TPM4, PRF1, NF1, CDK5R2, TGFB1, MLLT1, ATP1A1, ZNF331, INTS4, NUP98, H3-3A, SNCG, SMARCA4, WRN, UBE2C, SKP2, ALK, TTL, TSC1, BCL11A, POU5F1, CXCL2, IL6ST, LPP, KLF5, RGL4, MN1, LEF1, CCND1, CDKN2C, AFDN, TFPT, ACSL3, FES, PML, ERBB2, BUB1B, CNR2, SEC62, LIFR, ETS2, MPL, FUS, CT45A1, ABL2, CKS1B, GPM6B, PICALM, PBX2, AXL, RRAS, DNPH1, BLM, HNRNPA2B1, TNFRSF1B, SPRY2, RUNX1T1, STAT5B, TRIM32, MAFB, FEV, EPS15, ZNF703, TYRP1, ESPL1, SERTAD2, ARHGEF2, PCM1, HOXA9, H4C9, MLANA, LCN2, CLTC, AURKA, FRAT1, MRAS, RARA, CCN4, THRA, SUZ12, CDKN1B, XIAP, ID2, TGM3, RBM15, ZNF268, TACSTD2, HES6, ECT2L, RECQL4, BANP, SSX1, NDRG1, PHOX2B, CSF3, RASSF1, CDH1, TMEM140, FSTL3, FOXM1, BTG1, CDK6, TSC2, FGFR2, AIMP2, OLIG2, ARHGEF1, TENT5C, RFC3, MITF, BCL7A, PDGFRB, TBL1XR1, RSF1, TP73, DEK, SWAP70, FOXP1, EXT2, E2F3, JUND, KIF14, GPM6A, HOXD11, RIOX2, ERCC5, PTTG1IP, FANCD2, TAC1, CRTC3, ZNF521, NONO, TCL1B, CHCHD7, CCNB2, FANCF, YWHAE, TAL1, SS18, RAP1GDS1, FGF6, ADGRF1, BCL6, KCNJ5, RHOC, PIK3R1, RUNX1, CIITA, HOXD13, KIAA1549, PTPN11, SEPTIN9, MAP2K2, NPM1, TERT, MYD88, EPCAM, NACA, GNA11, MCC, DLX5, PDE4DIP, WNT1, FGFR1, DDX6, STYK1, CBL, IRF4, ABL1, SKI, SPAG9, TBX2, NANOG, KDM4C, DUSP26, MYC, CLTCL1, MUC4, HEY1, VHL, XPA, MSI2, PRDM1, NSD2, STAT3, LAPTM4B, ADAM28, SDC4, HOOK3, XCL1, CXCL1, BRAF, GALR2, WNT10A, CBLL1, CD24, HIP1, HOXA1, INTS5, CDKN3, CAV1, LRIG3, ITGA3, E2F5, MLLT11, PMS2, PPP1R14A, DDIT3, CBX7, CDK14, LCK, TBX3, PRDM12, STAG2, EMSY, GAS7, CBFB, AFF3, BRCA2, MECOM, DCUN1D1, ARHGEF5, PTEN, CDK12, SRC, PPARG, MUC1, NINL, SSX2B, ATIC, PRDM15, WDCP, ITK, KIF5B, SIX1, TNFRSF14, IDH2, ZBTB16, DUSP12, NKX2-1, PRR4, FANCC, HMGA2, MYB, PBX1, TAF1, PRKCA, NUP214, TRAF6, GATA6, EPS8, EEF1D, PAX4, EEF1A1, PLK1, GPR132, SYT1, BCL9, APC, TBC1D3, FGFR3, FHIT, EEF1A2, AGRN, NUTM2A, MDM4, SQSTM1, MALT1, SH3GL1, RIT1, GOLPH3, TET2, HSPA1A, MFHAS1, FGF8, MRE11, EIF3E, HAX1, MAF, SIRT1, SMR3B, KLF8, CAMTA1, TFE3, BAP1, IRS2, CRKL, IGF2BP1, INTS2, CEACAM6, SRSF2, PARK7, PRDM8, CCDC28A, MSN, KRAS, BAALC, TALDO1, SMURF1, ZNF217, COPS3, BAX, TLX3, DPPA2, FANCE, RAD21, INPPL1, FGFR4, SBSN, MLLT3, ASXL1, RAB23, KMT2A, IKZF1, RANBP17, BCR, MEFV, DDB2, HLF, CDH17, TCEA1, ZRSR2, KLF6, IKBKE, MET, TSPY1, ATF3, ERAS, BMPR1A, PELP1, DPPA4, TREH, BCL2L12, PRKCE, ZNF384, AKTIP, PBK, DSG3, YBX1, NF2, TNFAIP3, CCN2, CROT, CBLC, CDK1, MAML2, SPATA4, MLF1, EGFR, TCF7L2, ID1, PAX3, BIRC5, CARS1, ZNHIT6, ANP32D, GRM1, BCL11B, PDZK1IP1, TLE1, ZFAND4, PIGU, IRF2, FANCG, YEATS4, AKAP9, MAP3K7, NUAK2, TINCR, BCL10, TFEB, PPP1R10, EWSR1, CHD1L, SFPQ, MRTFB, MCF2L, TYMS, RAB11A, RPL23, RUNX3, DDX5, ILK, MTOR, RAP1A, HDAC1, HMGA1, STRA6, EML4, CNTN2, EIF4E, RHO, CYGB, SDHB, CTNND2, LETMD1, MPST, CUL4A, SAG, AKT1, NUTM1, ABI1, BRD3, MSH2, FUBP1, CYLD, CSNK2A1, RAC1, SERTAD3, BOC, TRIB2, CDC6, FBXW7, GALNT10, MAP2K4, TXN

Column: cd-24-1532_supplementary_tables_1-24_suppst1.xlsx-Table_S16-Supplementary_Table_16_Diver_gene_alterations_in_ecDNA-_and_ecDNA_tumors
Genes (37): PIK3CA, HES1, ZFP36L1, KMT2A, LAPTM4B, UQCR10, NRAS, CDKN2A, FBXW7, FRG1, KMT2C, EP300, ERBB3, PIGP, ERCC2, CREBBP, RHOB, PTEN, STAG2, ARHGAP35, RAI1, TP53, KDM6A, KLF5, HRAS, ELF3, OTOP1, RB1, ARID1A, CDKN1A, SPTAN1, ASXL2, KMT2D, RHOA, KANSL1, TSC1, FGFR3

Column: cd-24-1532_supplementary_tables_1-24_suppst1.xlsx-Table_S19-Supplementary_Table_19_Signature_genes_of_50_robust_NMF_programs
Genes (49): PPIA, RPL30, RPL9, GSTP1, RPS4X, RPS27, RPS28, TPT1, RPS6, ACTG1, FABP5, FAU, NACA, RPL3, RPL7, EEF1A1, RPL15, YBX1, RPL32, RPL34, RPS21, RPL6, RPL39, RPS15A, RPS16, RPS2, RPS8, RPL5, LDHB, H3-3A, RPL19, RPS7, RPL35A, RPS3A, RPS29, BTF3, RPL10, RPL10A, RPL23A, HNRNPA1, RPS11, RPS23, RPS20, RPL37, RPL27, RPS14, RPL23, RPS17, RPL41

Column: cd-24-1532_supplementary_tables_1-24_suppst1.xlsx-Table_S19-Unnamed_1
Genes (41): FHIT, DNAAF9, SNTG1, FBXL17, EFNA5, NAALADL2, SMYD3, PCED1B, TANC2, BRAF, SPIDR, SSH2, MAPK10, CACNA1D, RGS6, PATJ, MECOM, PDSS2, SUMF1, SDK1, LPP, TBC1D5, MCC, RERE, SASH1, MAML3, FOXP1, CTTN, KAZN, SIPA1L3, EIF4G3, ZBTB20, PACS1, PPFIA1, RABGAP1L, ABCC5, ARID1B, CD96, EPS8, LRMDA, PTK2

Column: cd-24-1532_supplementary_tables_1-24_suppst1.xlsx-Table_S19-Unnamed_2
Genes (47): SQSTM1, PPP1R15A, FA2H, RAB11FIP1, GPRC5A, PLAUR, RELB, MX2, HES1, ELF3, NECTIN2, HSPH1, MYO1E, SPSB1, IRF1, ANGPTL4, VCL, PPARD, REL, NFKBID, KLF6, NR4A1, CHKA, HSP90AA1, TSPYL2, ZFP36, ATF3, CDH1, NFKBIA, JUN, GADD45A, NCEH1, PTGES3, TJP1, HSPD1, OXSR1, PIP5K1A, RIPK1, TRIM31, TNFRSF10B, FOSL1, LDLR, MAP3K8, ABHD3, EPHA2, MAFF, ITPKC

Column: cd-24-1532_supplementary_tables_1-24_suppst1.xlsx-Table_S19-Unnamed_3
Genes (48): IL1RN, C19orf33, SNCG, UPK1A, FCRLB, IGFBP3, SYTL2, TACSTD2, COXFA4L2, ADIRF, NQO1, MUC1, GPX3, S100A6, KRT23, NDRG1, CSTB, LIPH, PADI1, GDF15, HOPX, C1orf116, KRT18, DMKN, PNCK, VEGFA, KRT20, UPK2, ENC1, PM20D1, GSTM3, UPK3A, VAMP5, MAL, HPGD, TAC3, MMP7, GRHL3, B4GALT4, UPK1B, CLDN4, PSCA, DAB2, RNASET2, ASS1, CD24, TMPRSS2, ARHGAP40

Column: cd-24-1532_supplementary_tables_1-24_suppst1.xlsx-Table_S19-Unnamed_4
Genes (49): PLK1, CDKN3, CDCA8, CCNA2, CCNB1, TACC3, KPNA2, PTTG1, CDC20, SMC4, MKI67, CEP55, PTMS, STMN1, NUCKS1, BUB1, KIF2C, AURKB, TTK, UBE2C, TROAP, CCNB2, NDC80, DEPDC1, NUF2, ASPM, HJURP, PSRC1, HMGN2, CENPE, TUBB4B, CDK1, CDCA3, KIF20A, CKS1B, HMMR, TPX2, DYNLL1, CENPW, ARL6IP1, CENPF, HMGB1, NCAPD2, TUBB, HMGB2, NEK2, TUBA1B, TOP2A, CALM2

Column: cd-24-1532_supplementary_tables_1-24_suppst1.xlsx-Table_S19-Unnamed_5
Genes (50): MRPL18, DDIT3, HES1, IFRD1, HSPD1, GADD45B, FOSB, DDX5, DNAJA1, RHOB, MCL1, DUSP1, EGR1, HSPE1, ERRFI1, HERPUD1, HSPH1, TCP1, ZFAND2A, SRSF3, HSPA1B, SERPINH1, TRA2B, BTG2, FOS, BAG3, NR4A1, ATF3, CDKN1A, UBB, DNAJB1, HSPA1A, BRD2, HSP90AA1, JUN, UBC, HSPB1, DNAJA4, HSPA5, IER2, ZFP36, PMAIP1, HSP90AB1, HSPA8, SQSTM1, PPP1R15A, MAFF, JUNB, ACTG1, ZC3H12A

Column: cd-24-1532_supplementary_tables_1-24_suppst1.xlsx-Table_S19-Unnamed_6
Genes (38): MBD5, ARID1B, TMEM178B, IMMP2L, FOXP1, MAML2, FHIT, ZBTB20, SPIDR, ACOXL, PTPRM, RERE, IL1RAPL2, LARGE1, SLIT3, EXOC6B, GRIP1, MECOM, PATJ, LDLRAD4, MAML3, NAALADL2, IGF2, PDE7B, TSHZ2, ANK3, SMYD3, PTPRK, CCSER1, MAGI1, MAPK10, BCAS3, SAMD12, SDK1, EXOC4, PDE4D, TANC2, NFAT5

Column: cd-24-1532_supplementary_tables_1-24_suppst1.xlsx-Table_S19-Unnamed_7
Genes (43): MGST1, GJB6, IL1RN, CD63, LGALS3, LAPTM4A, CD9, IFI27, CTSD, ARPC2, CYP24A1, TACSTD2, SDC1, S100P, S100A11, GPR15LG, CSTB, AQP3, APOL1, B4GALT4, GJB2, SPINK1, MYL12B, GSTP1, IVL, IGFBP3, UQCRQ, VAMP8, SERF2, FTH1, S100A6, KRT7, SERINC2, SMIM22, HPGD, LYPD3, ADIRF, SNX31, B2M, SRI, LY6D, TMSB4X, S100A2

Column: cd-24-1532_supplementary_tables_1-24_suppst1.xlsx-Table_S19-Unnamed_8
Genes (49): KIF20A, NUF2, SMC4, CDKN3, AURKA, PCLAF, PLK1, TUBB, CDCA3, DLGAP5, HMGN2, KIF2C, TUBA1B, HJURP, BUB1, CDK1, ASPM, PBK, STMN1, PRC1, TOP2A, DEPDC1, BIRC5, CALM2, KIF23, GTSE1, AURKB, CEP55, CCNB2, CCNB1, MKI67, PTTG1, TROAP, MAD2L1, UBE2C, CCNA2, CENPE, RRM2, ANLN, TPX2, H2AZ1, TTK, HMGB2, NEK2, HMMR, CDC20, NCAPG, CENPW, CENPF

Column: cd-24-1532_supplementary_tables_1-24_suppst1.xlsx-Table_S19-Unnamed_9
Genes (48): RPL26, RPS2, RPS27A, RPS11, RPS5, RPL34, RPL4, RPL18A, RPLP0, RPS29, BTG2, RPL10, RPL9, RPL27, RPL7, RPL13A, RPL15, RPS17, RPL8, RPL7A, RPS14, RPL6, RPS8, RPL18, RPL23, RPS3A, RPS18, RPS7, RPL5, EEF1A1, BTF3, EEF1G, RPS16, RPL41, RPS3, RPL23A, RPL19, RPS28, NFKBIA, RACK1, RPS4X, RPS6, RPS23, RPS13, RPL32, RPL10A, RPL3, RPS24

Column: cd-24-1532_supplementary_tables_1-24_suppst1.xlsx-Table_S19-Unnamed_10
Genes (37): SVIL, ASTN2, MSI2, STAG1, NAALADL2, SDK1, PRKCA, SLIT3, PDE10A, ARIH1, PPP6R3, PARD3, GPHN, LRP1B, PDE4D, MAP4K3, SERINC5, NFAT5, PHLPP1, CAMK1D, TMEM163, BTBD9, CCSER1, BRAF, IMMP2L, ZFAND3, BCAS3, MAST4, FA2H, SIK3, ZBTB20, ZSWIM6, TCF7L2, RABGAP1L, LDLRAD4, LARGE1, ERBB4

Column: cd-24-1532_supplementary_tables_1-24_suppst1.xlsx-Table_S19-Unnamed_11
Genes (49): LAMB3, KRT5, JUNB, TAGLN, AHNAK2, CLDN1, CAV1, DKK1, AMIGO2, CDKN1A, H3-3B, MMP2, CAV2, ITGA6, TNFRSF12A, TMSB4X, FLNA, BHLHE40, IGFBP7, IRS1, SORL1, IGFBP4, ERRFI1, ANXA1, ITGB1, DAAM1, FABP4, LAMC2, DST, SLC38A2, IL18, CCN1, S100A10, ANXA8, CTSH, SNAI2, APP, NDFIP2, RASD1, KRT17, NDRG1, PTGS2, FGFR3, PYGL, AHNAK, CLU, MMP10, CAVIN1, GALNT1

Column: cd-24-1532_supplementary_tables_1-24_suppst1.xlsx-Table_S19-Unnamed_12
Genes (41): PTGES, NAGA, MUC1, OAS1, B2M, BST1, SAT1, IFI27, CTSS, WFDC2, TMSB10, TRIM31, CSTB, BCAS1, HPGD, SPRR3, TTC9, GDPD3, COXFA4L3, IL1RN, S100A6, GDF15, APOL1, SPINK1, ADIRF, IDO1, SLC44A4, S100P, PSCA, KRT18, TSPAN6, CTSD, EPS8L1, FUT3, ARLN, UBD, SNCG, FTH1, ISG15, VSIG2, TACSTD2

Column: cd-24-1532_supplementary_tables_1-24_suppst1.xlsx-Table_S19-Unnamed_13
Genes (37): CADM2, CLDN18, ROBO2, CELF2, RBFOX1, NRXN1, RIMS2, RIPOR2, ZNF385D, ARHGAP15, GALNTL6, TNIK, SOX5, PTPRD, GPC6, GPHB5, CTNNA2, PTPRT, HDAC9, PCDH15, ANKS1B, EYS, CNTNAP2, AGBL1, LAMA2, LRP1B, CDH18, ANKRD44, GRM7, NRG1, MAGI2, DPYD, DLG2, CSMD1, TCF4, SPATA16, CNBD1

Column: cd-24-1532_supplementary_tables_1-24_suppst1.xlsx-Table_S19-Unnamed_14
Genes (36): CRPPA, TMTC2, CCSER1, SOS1, REV1, PATJ, SDK1, PLEKHA5, LARGE1, IL1RAPL2, MED13L, RERE, TANC2, SETD5, PTK2, MAPK10, PDE8A, IMMP2L, THRB, EXOC6B, DOCK3, INPP4A, SNTG1, AKAP9, AKAP13, ATG7, NAALADL2, PLCB1, DIAPH2, PPARG, TBC1D5, FHIT, NPAS2, PARD3, MECOM, ZFAND3

Column: cd-24-1532_supplementary_tables_1-24_suppst1.xlsx-Table_S19-Unnamed_15
Genes (50): TMSB10, RPS4X, RPL41, RPL35A, RPL32, EEF1A1, RPL19, RPL37, RPL6, TXN, RPS15A, RPL10, ACTG1, RPL15, RPL36A, RPS7, RPS28, RPLP0, RPS21, RPS18, RPL37A, RPL23A, HSPB1, HSPA1B, RPL30, RPS15, RPL13A, MYL12B, RPS20, RPS3, RPL38, RPS11, RPS8, S100A6, RPL34, RPS29, TPT1, UBB, RPL23, RPS14, RPS16, HSP90AB1, RPS27, RPS6, MYL12A, RPL7A, RPLP1, RPL24, RPL18, RPS2

Column: cd-24-1532_supplementary_tables_1-24_suppst1.xlsx-Table_S19-Unnamed_16
Genes (41): BPTF, SPIDR, SDK1, TCF12, JMJD1C, AGO3, TANC2, PARD3, TRIO, ALDH1A2, RLF, NR6A1, MSI2, MACF1, ZBTB20, GRIP1, BCAS3, RALGAPA2, ZFHX3, WWOX, RC3H1, FNDC3B, SETD5, PTPRM, TNRC6A, STAG1, EXOC6B, NFAT5, SSH2, ETV6, ZFAND3, ANKS1A, TBC1D5, SIPA1L3, CCSER1, RABGAP1L, POU2F1, DLG1, NAALADL2, LRMDA, RERE

Column: cd-24-1532_supplementary_tables_1-24_suppst1.xlsx-Table_S19-Unnamed_17
Genes (31): AOAH, EYS, SOX5, DPYD, DCC, HMCN1, ZFPM2, KCNT2, NRXN1, COL25A1, CSMD1, LBX1, RBFOX1, MGAT4C, PCDH15, CTNNA2, CAMK4, OR7G2, CTNND2, LRRC7, LRP1B, CNTN5, VEPH1, SOX6, LSAMP, HS3ST4, GRID2, CNTNAP2, LRRC4C, CATIP, ANKS1B

Column: cd-24-1532_supplementary_tables_1-24_suppst1.xlsx-Table_S19-Unnamed_18
Genes (49): RPL15, ACTG1, IGFBP3, EIF1, TACSTD2, CRH, RPS19, RPS18, RPL27, GAPDH, PFDN2, RPS16, H3-3B, RPS29, HSP90AB1, RPL41, CAP1, RPL38, PGK1, RPL23A, RPS21, CSTB, KRT17, RPL10, S100A6, SPINT2, MYL12A, PPIA, SLC2A1, RPS27A, MYL12B, S100P, S100A11, B2M, RPS15, RPS7, NDRG1, RAC1, PABPC1, RPL18, COX7A2, RPLP0, RPL35A, SERF2, FTH1, RPL24, EEF1A1, HSPE1, TXN

Column: cd-24-1532_supplementary_tables_1-24_suppst1.xlsx-Table_S19-Unnamed_19
Genes (49): HMGB1, HSP90B1, LSM3, PTMA, RPS29, YBX1, RPL27, RPL7A, RPS18, RPLP0, RAN, FTH1, RPL32, TMSB4X, RPS3, ATP5MC3, RPL13A, RPS19, UBB, RPL3, RPL10A, RPL37, RPS27A, GAPDH, RPL35A, RPS16, RPL21, RPS5, S100A2, RPS11, LDHB, HSPE1, RPS2, RPL41, RPL37A, RPS3A, RPL5, RPL23, PPIA, HSP90AB1, H3-3B, EEF1A1, ACTG1, ARPC2, RPS6, TUBA1B, SLC25A5, SNRPD2, RPS4X
